Paper: PMC6126894
Source: Rummagene, which extracts columns of genes from supplementary tables. Genes are given as human symbols even where the study used another organism, and not in the table's order.

Column: jc.2018-00646.nxml--Gene
Caption: affected individuals in our cohort (male, n = 57; female, n = 10, see **Supplemental Fig. 1**)  Click here for additional data file
Genes (28): SF1, FGFR1, TACR3, GNRHR, CHD7, HS6ST1, SPRY4, AXL, ANOS1, TAC3, SEMA3A, PCSK1, NSMF, LEPR, LEP, PROK2, NR0B1, FGF8, LHX3, FEZF1, WDR11, PROP1, LHX4, GNRH1, PROKR2, HESX1, KISS1, KISS1R
